Gene lists read by software from the paper's tables and supplementary files (Rummagene). Names were converted to human gene symbols, whatever the organism studied; row order is not kept.

Genes (14): MMP28, MMP14, MMP19, MMP10, MMP9, MMP15, GAPDH, MMP24, MMP25, MMP17, MMP11, MMP7, MMP13, MMP3
Column: 12943_2025_2384_MOESM1_ESM.pdf-0-Target_genes; 12943_2025_2384_MOESM2_ESM.pdf-0-Target_genes

Paper: PMC12232155
